Source: Rummagene, which extracts columns of genes from supplementary tables. Genes are given as human symbols even where the study used another organism, and not in the table's order.

Genes (5): HTR1E, RPS13, RPS16, RPS18, RPS25
Column: sensors-20-02967.nxml--Cruise
Caption: on the “Healthy Ocean” and “Instrument Acceptance” cruises are shown in Figure 6 and **Table 2**  Online measurement results of the “Healthy Ocean” and “Instrument Acceptance” cruisesHealthy OceanS12S13S14S16S18S25S31Instrument Acceptance

Paper: PMC7288038
